Gene lists read by software from the paper's tables and supplementary files (Rummagene). Names were converted to human gene symbols, whatever the organism studied; row order is not kept.

Genes (12): BCL2, SIRT1, POU5F1, HSPD1, TP53, HSPA1A, CDKN2A, NOX4, GAPDH, NANOG, BAX, SOX2
Column: ijms-24-07753.nxml--Primer_Name
Caption: p19 (ARF), p53, BAX and Bcl-2. All primers used (Invitrogen) and are described in **Table 1**  Primer sequencesOct-4SOX2NANOGP19P21 (WAF1/CIP)P53BAXBcl-2HSP70SIRT1GAPDHP16HSP60NOX4β-Actinβ-Tubulin

Paper: PMC10178040
